Paper: PMC10094577
Source: Rummagene, which extracts columns of genes from supplementary tables. Genes are given as human symbols even where the study used another organism, and not in the table's order.

Column: ijms-24-06047.nxml--Gene
Caption: GDM. These genetic loci included IGF2BP2, CDKAL1, GLIS3; CDKN2A/2B, HHEX/IDE, TCF7L2, MTNR1B, and HNF1A (**Table 1**)  Genetic loci associated with GDM in recent meta-analysisIGF2BP2CDKAL1GLIS3CDKN2A/2BHHEX/IDETCF7L2MTNR1BHNF1A
Genes (5): DNAJB6, HAPLN3, NFATC4, RDH12, TRAPPC9
